Paper: PMC12391971
Gene lists read by software from the paper's tables and supplementary files (Rummagene). Names were converted to human gene symbols, whatever the organism studied; row order is not kept.

Column: ao5c00741.nxml-1-isoform
Genes (9): ADCY9, ADCY2, ADCY7, ADCY4, ADCY5, ADCY1, ADCY8, ADCY6, ADCY3
